Paper: PMC6145639
Gene lists read by software from the paper's tables and supplementary files (Rummagene). Names were converted to human gene symbols, whatever the organism studied; row order is not kept.

Column: cmar-10-3521.nxml--E2Fs
Caption: tissues, with fold changes of 1.63, 2.07, 1.53, 1.61, 1.21, 2.27, and 2.05, respectively (**Table 1**)  Results of meta-analysis of differential expression of E2Fs in BC vs normal tissues (ONCOMINE)E2F1E2F2E2F3E2F4E2F5E2F6E2F7E2F8
Genes (8): E2F1, E2F2, E2F3, E2F4, E2F5, E2F6, E2F7, E2F8
